Paper: PMC12230005 (part 2 of 7)
Gene lists read by software from the paper's tables and supplementary files (Rummagene). Names were converted to human gene symbols, whatever the organism studied; row order is not kept.

Column: Table2.xlsx-Neutrophils-names
Genes (651): PROK2, PCBP2, ELOB, HCK, SLC25A37, TCIRG1, IRF1, HNRNPA2B1, LPCAT2, BTG1, CLU, PLCG2, NCF2, ARLN, UBE2D3, TSPO, PTEN, IL1B, CYTIP, CIRBP, PFDN5, LILRB2, RPL23A, NACA, MT-ND5, COMMD6, WAS, RPS12, FCGRT, RAP2B, PRDX5, SRGN, FXYD5, ZNF385A, JAK3, RTN3, FKBP5, HLA-DPB1, FYB1, FCGR1A, LDHA, P2RY13, FOXN3, CXCL2, LRRK2, RPL27A, IL1RAP, BTG2, ACAP1, LSP1, PGD, C5AR1, IER5, LCP1, WARS1, PLEK, PICALM, IFNAR1, IL2RG, RGS2, LYZ, RPS18, ERP29, CDV3, RPS7, CFD, IL10RA, RPL22, DUSP1, JUNB, VIM, TMSB10, CEACAM4, EEF1A1, RPL15, CIMAP1B, CD53, FPR2, EIF1, TMEM170B, ELF1, PIM1, PET100, IFI30, REL, EIF3E, WSB1, ATP5MG, RPS4Y1, ARF1, RPS4X, SMCHD1, ID2, RPL7A, GRINA, ADD3, NMI, PAK2, CD163, DUSP6, IFIT2, RPL21, CXCL8, ACSL1, MCEMP1, TRIM22, NAIP, BLOC1S1, TMBIM6, CBX6, RPS10, CLEC4D, CD68, ATP6AP2, HLA-B, RPS13, GNAS, COX7C, TCF25, RALB, C1orf162, S100A12, MYL12A, MAP3K8, EAF1, LITAF, RPL18A, NDUFA1, ALOX5, CD74, SAT1, YWHAB, HLA-DPA1, CSTA, PSTPIP2, HIF1A, MT-CO3, COX4I1, CD55, CST7, PAG1, CD99, RPL39, RPS25, CXCL16, PSAP, PCBP1, NAP1L1, AHR, DYSF, IL18R1, H1-10, S100A8, GK, RPL10, CFL1, RPS16, SP110, SRRM1, SLC25A5, SMAP2, TXN, EHBP1L1, UBA52, PTPRE, CYSTM1, FOS, GBP2, FTL, XRN1, NOP10, HSP90B1, AP1S2, SERPINA1, GPX4, IFITM3, MT-CYB, GNB2, GAPDH, CCR1, CD177, RETN, MCTP2, NABP1, RPL36, RPS29, PIK3AP1, MNDA, DAZAP2, RPL5, PRR13, HBB, MAPK14, VPS4B, NIBAN1, CCNDBP1, RSRC2, PTPN6, VAMP2, SELPLG, TAPBP, HIGD2A, G0S2, ATP6V1F, RPS3, BTF3, HLA-DRA, GMFG, WBP2, TSC22D3, PPP1R15A, PTGS2, TNFRSF1B, EEF2, BRI3, LRG1, PPIA, CEP170, B4GALT1, CNBP, ACTR2, TMA7, LST1, FOSL2, DNAJB6, RPL14, CYRIB, RPS8, ACTR3, RPL12, ETS2, CD52, MEF2D, ZFP36, CARD19, JUND, SLC25A6, AREG, ISG15, CD63, CYBB, KLF3, RBM3, SAT2, SERP1, CCNI, CAP1, ARRB2, LRPAP1, FPR1, RNF144B, NOP53, GYG1, LAPTM4A, PHC2, HACD4, PSMB9, SRSF5, RAC2, MT-ATP8, ANXA1, CAPZA1, CD83, PLEKHO1, RGCC, CDKN2D, HP, RAC1, CR1, HNRNPU, NLRP3, RPL37, ANXA3, JPT1, RPLP1, RACK1, TAB2, GPSM3, CREBRF, RPL19, POLR1D, IFI16, TMSB4X, SGK1, RNF149, RPL8, RPS9, MMP9, EIF3H, SERPINB1, CYBA, MT-ND4L, RPL34, MYO9B, HRH2, AGFG1, PGS1, MXD1, RPS6, APOBEC3A, MLF2, FCGR3B, TRIR, S100P, ZNF331, KLF2, GABARAPL1, MARCKS, RPL38, CALM2, RNF7, GPR183, CSDE1, LEPROT, EREG, CTSS, FCGR2A, NKG7, HCST, AHNAK, FCN1, PYCARD, FGR, PTPRC, RPL13A, FOXO3, TNFAIP3, ISG20, FNDC3B, HSBP1, FAU, RBMS1, MMP8, EEF1D, RGL4, OST4, H3-3B, UBXN4, TAP1, AQP9, ADGRE5, BASP1, MT-CO2, ARF6, CSF3R, BZW1, ALOX5AP, CKLF, VEGFA, RNF10, IGSF6, APOL6, HINT1, MYADM, CNN2, MT-CO1, ANKRD28, SEC61B, ARPC4, SLC11A1, IRF2BP2, NINJ1, NCF4, TLN1, PABPC1, RPS21, MGAM, JARID2, RPL27, ZDHHC19, TPT1, MT2A, RAB11FIP1, ADGRG3, S100A9, PLXNC1, MSL3, RPL6, CCNL1, CYP1B1, ATP6V1G1, CCND3, NDUFB3, TXNIP, RASSF5, PTP4A2, LGALS2, JUN, BBLN, CKAP4, MACROH2A1, RPL30, SQSTM1, RPL11, EIF3G, ITGB2, S100A6, TGFBI, RPS27, POR, LAT2, IL1R2, NCF1, ACSL3, RPS5, SUB1, CD48, SOD2, CXXC5, IL1RN, SF1, TMOD3, HNRNPA0, FTH1, GCA, COTL1, HLA-DRB1, PYGL, UXT, PFN1, ARPC3, LGALS1, UBE2H, ABHD5, RPL23, MSRB1, FCER1G, PGLS, CEBPD, RPSA, EIF3L, RNF213, RFLNB, S100A10, HLA-E, RPL4, KLF7, LILRB3, TBXAS1, HCLS1, RPLP0, CD44, SFPQ, SELL, RPL35A, RPL13, STAT3, SP100, PNPLA8, RPL32, EIF3M, SLC75A1, MBOAT7, GADD45B, ADA2, HMGB2, TLR2, CRTAP, TOMM20, ZFP36L1, THBD, EVI2B, GLUL, SLC25A3, ATP6V0B, CD300E, CLEC4E, ZDHHC20, RPL10A, CNIH4, CD4, IQGAP1, MYH9, SAMHD1, ALDH2, ALPL, SRI, PPP1R10, RPL37A, IRAK3, GGA1, ANP32A, RPL29, GPCPD1, RPS23, RPL3, MPEG1, NUCB1, MAFB, TUBB4B, SH3GLB1, GABARAPL2, ATP5MC2, TLE3, ATP6V0E1, MACF1, BRK1, HAVCR2, CDKN1A, CFLAR, RAB20, CST3, EFHD2, RPL26, PTMA, LCN2, CPD, SEC11A, GSTP1, RPS28, DDX60L, IFI35, UBL5, HMGA1, CLEC7A, YBX1, CEBPB, GBP1, FLOT1, RPL28, CSRNP1, RPS19, APBB1IP, MYL6, LTB, RPS3A, HLA-DMA, RPS26, TPM4, NXT1, RPS15, SNX10, RPS24, RPS14, TMEM219, SUMO3, RPL9, MIER1, VMP1, LAPTM5, RPL36AL, SLC43A2, RPL18, H2AC6, XPO6, RPS27A, PLAC8, PHACTR1, R3HDM4, RHOU, PLSCR1, ITM2B, CD37, RPL7, CELF2, ATP5MF, EIF4G2, SQOR, EMP3, EIF3F, AKAP13, CCPG1, IDI1, STOM, TRA2B, TPST2, IFIT3, GBP5, PPIF, MT-ND6, ASAH1, LILRB1, UQCRH, STXBP2, ATP2B1, CTSC, CD164, FLOT2, HMGB1, MMP25, ALKBH7, DBNL, RPL41, CTNNB1, AIF1, CNPY3, HBEGF, GNAQ, FFAR2, TOMM7, PIK3R5, EEF1B2, NICOL1, VCAN, CORO1A, SLC16A3, HCAR3, SH3BGRL, IFITM1, S100A11, S100A4, IFITM2, RPL31, CD14, COXFA4, KLF6, HNRNPDL, CCDC69, CARD16, ADM, PLAUR, RPS2, TYMP, ARL4C, NPC2, BCL2A1, AGTPBP1, RHOG, ZEB2, RBP7, TYROBP, KLF9, RPL24, RPL35, SUMO2, EIF4B, SH3BGRL3, TPM3, TKT, RNF130, RTN4, UBE2J1, SNN, MBNL1, MYL12B, SKAP2, LILRA5, RPS20, ANPEP, SHISA5, RPS11, LGALS3, EIF3K, MARCKSL1, ARPC5, RPLP2, ATP5F1D, BAZ1A, RPS15A, RIPOR2, CXCR4

Column: Table2.xlsx-Platelets-names
Genes (683): TBC1D15, ITGB3, ILK, RBBP6, TMEM258, P2RX1, MAP4K5, H1-10, SAMD14, LTBP1, NDUFV2, NAP1L1, TALDO1, MTURN, CMIP, TXN, TAGLN2, SPX, PPP1R14A, SQSTM1, VAPB, CMPK1, UBAC2, IGF2BP2, RPS26, RPS29, TMEM158, RPS27, SLC2A3, PTMS, SORT1, CEP350, RPS19, CD9, TUBA1B, FAU, SLC40A1, NT5M, ACRBP, UPF3A, CAMTA1, RPS11, ZC3H7A, MFN2, TLN1, RPL22, RBX1, WFDC1, DENND2C, TGFB1, TMEM40, LSM3, PON2, RPS20, CALM3, BEND2, CLIC1, HINT1, NUCB2, RSU1, ITM2B, RPS14, SEC62, MED16, PPP1CB, TMEM91, H3-3A, UBA52, FNBP1L, PTTG1IP, MYLK, RPL21, LGALSL, CDC42, MYL6, RPL5, MAP1A, S100A8, IFITM3, GET3, P4HB, TUBA1A, LUC7L2, SELENOW, FAM89B, SPPL3, RAB27B, RHD, SELENON, JAK1, MT-ATP6, UCP2, CRBN, TMEM140, SPNS3, RPL37A, BBX, HBG2, FXYD5, RBPMS2, R3HDM4, MT-ND1, FTH1, MCUR1, FYB1, TFPI, RPLP1, CD47, RPL27, ODC1, CFLAR, CIRSR, TMEM50A, HLA-DPB1, ATP5MK, MAX, DYNLL1, A1BG, TMEM59, IMPA2, TXNIP, KIFAP3, PDZK1IP1, TOMM5, TIMP3, INAFM2, NUCKS1, EEF1A1, EVA1B, TPRKB, CCNI, GADD45A, MT-ND5, ITGB5, ANKRD28, FAH, RPL13, TMEM70, NOP10, MT-ND3, TSPAN33, RNASET2, THBS1, IFITM2, HIPK2, RAB1B, IL6ST, CHD9, PCSK6, RNF11, RPL36A, PIM1, COX7C, PRDX6, SMIM5, TSPAN32, IGF2BP3, SF3B6, TSC22D3, MYH9, TLE5, SMIM1, B2M, STRAP, WDR1, BNIP3L, RPL12, TSC22D1, RAC1, PRUNE1, RPL3, CST7, LYPLAL1, RRAS, RPS5, RUFY1, MFNG, HBA1, COX6A1, TUBA1C, TMSB10, UQCRB, CTSD, RASGRP2, NEXN, HNRNPA1, ITFG1, HSP90AA1, ROCK1, FOS, RPL18A, BBLN, GNAZ, PPDPF, COX8A, C19orf33, MYL4, HLA-A, BLTP1, STX11, SCYL2, CXCL5, MMD, NCK2, AP2B1, NDUFAF3, SIAH2, CLU, UBL4A, ARPC5, PLEK, ATOX1, ABCC4, RPL32, NT5C, TAB2, NINJ1, DNM1L, WHR1, IRX3, PTPN18, RPL28, NXF3, PJA2, AIF1, RABGAP1L, FIS1, TIMP1, CTSA, SOD2, ITGAM, HNRNPK, UXT, RPL14, EEF1D, ARHGAP21, ATN1, AKAP9, PPM1A, CHD1L, ABLIM3, AP1M2, RPS13, RPL39, LZIC, SMOX, HMGN1, VDAC3, LDLRAP1, THOC2, UBE2J1, SSX2IP, RACK1, RBM39, EEF2, CCL5, RPS3A, COXFA4, H2AC6, DAP, DAAM1, TZMP1, GTF2A2, ZER1, CCNG1, RPS4X, MTRF1L, HLA-E, USP22, SEC61B, MPST, CHD4, MAP2K3, RAP1B, H3C10, RPL35, UBE2E3, ARHGDIB, RPL38, TXNL4B, MACF1, CKLF, OAZ1, CCDC85B, CTR9, CMTM6, CD84, UBC, ROGDI, RPS24, ADD3, ZFYVE21, COTL1, RPLP0, TUBB4B, VWA8, CA2, RPL13A, NCOR1, MPP1, S100A4, COMMD7, NDUFB1, CDC5L, RC3H2, NUCB1, RPL7A, RTN3, SH3BGRL2, PRDX5, NUDT4, RAB31, KLHL5, SPARC, GPBP1, REXO2, RPS18, RPS28, DDX5, CLDN5, RPS6, GFI1B, MEA1, CAP1, MORF4L1, S100A6, C12orf75, MT-ND4, CHCHD2, CLCN3, FRMD4B, ETFA, RPL8, MT-CO3, CEL, CYBA, LAT, FHL1, RPS8, MKRN1, COX6B1, HSPB1, CNOT6L, TAX1BP3, RPA1, PKIG, SLTM, CCDC92, ADIPOR1, RPL41, GPSM3, RPL19, CST3, USP15, SOD1, RPL18, LYZ, MYL12A, PNMA1, CSDE1, EIF4A2, TUBA4A, RPS7, STMP1, IKBKG, ELOB, SAMD4A, TRAPPC1, TPT1, ALOX12, RPS21, CIRBP, PHKB, SMIM3, CETP, RPL23, CD99, IFI27L1, DRAP1, HNRNPR, NACA, CD68, CFL1, RPS9, HGD, LCOR, F13A1, DDX17, CLEC2L, MLEC, PDLIM7, RAB11A, ATF4, PYGL, AKAP19, SECISBP2, ATP2A3, GPX4, HCST, SNN, M6PR, LY6G6F, MAP3K7CL, ERV3-1, TMEM204, EPS15, SELENOH, RDX, PF4, FAM110A, SCP2, LXN, H1-0, TRA2B, SPNS1, GRK5, PKM, CDK5RAP2, CPT1A, PAPOLA, SESTD1, FKBP5, WAC, VIL1, POMP, STOM, HBB, GPI, SZRD1, MSN, ZCCHC17, CUX1, CD226, SMDT1, RPS27A, EIF4G3, TGOLN2, MAN1A1, PKHD1L1, CD63, STRN, TOP1, RPS16, NPTN, PF4V1, MT-ND2, ZNF778, ADI1, CYB5R3, RPL31, MT-CO2, SRGN, TMED8, DNAJB6, DOK2, EIF1, NLK, SPCS3, YWHAQ, OST4, SH3BGRL3, PACS1, PRR7, COX6C, RHOC, PSMD8, CSNK1A1, TUBB1, NDUFS5, HSP90AB1, CHMP6, CPEB4, CALR, TAOK3, RPL35A, JAK3, TAOK1, PFDN5, RGS10, TRIM13, TSNAX, MOB1B, TCEAL9, FGFR1OP2, RPN1, ARPC3, ACTR10, EGFL7, ANO6, WASF2, ESAM, YPEL5, PSMC5, ASAH1, CAVIN2, SNCA, TACC3, AGPAT1, RPL24, ACTR2, NDUFA2, RPLP2, ACTG1, STRADB, ATP5F1E, FLNA, PVALB, WIPF1, ANAPC5, EPB41, IGFBP2, PARVB, ITPR2, RPS15A, RO60, MIF, TPI1, TAX1BP1, ENKUR, RIPOR2, MSANTD3, NDUFC1, IFI27L2, MARCHF2, RPS25, BLOC1S1, PGRMC1, ANXA11, GNG11, RPL15, TNFAIP8, RPL30, UBE2L3, RPL6, RPL37, NAA38, MAN2A2, H2BC11, H2AC11, SH3BGRL, CCNY, ZFAND3, RAB13, DHRS3, FCGR2A, ST13, CPQ, HPSE, EEF1B2, MLH3, AP2S1, PRRC2C, GLYR1, RPS3, NUTF2, FAXDC2, UBXN11, RGS9, YBX3, FBRS, FLOT1, ARF1, RAB32, EIF1B, CLEC1B, TST, GMPR, MT-ATP8, SSR4, NDUFA1, RPL27A, ACTN1, GNG8, TMSB4X, PDIA3, GMFG, SLC25A3, LAMTOR1, TMEM120B, SEC61G, GP9, RNF115, RPS12, HELZ, RPL34, UQCRH, H2BC21, ATP2C1, CDC42BPA, NDUFA13, RPL11, S100A9, NRGN, NDUFB3, NDUFB8, NCOA4, MGLL, OSTF1, ARPC1B, SELP, PTMA, AKIRIN1, ENSA, RPSA, IFNGR1, AIG1, LST1, EIF5, ATP5MF, UBL5, DMTN, NDUFA3, DGKD, MICU1, RPS15, KPNA4, ACTB, RPL29, PRKACB, RPS23, TBPL1, HSP90B1, SENP6, MYL12B, COX7A2, SH3GLB1, ZNF451, CCND3, TUBB, CHLSN, RPL23A, RPL26, RPL10, SRSF10, FNTB, RNH1, CTTN, BEX3, SVIP, GRAP2, IL18, NENF, MYZAP, MFSD1, DAPP1, PIP4K2A, STK4, LCN2, ANKRD9, SAT1, RPL36, KIF5B, SMIM10L1, STAG2, POLR2L, DPM3, FURIN, PADI4, ERBIN, MBP, SRP14, RPL9, ITGA2B, RNF145, BCL2L1, HTATIP2, MT-CYB, FBXW9, RPL7, HLA-C, CRYL1, EIF2S2, SPOCD1, CUTA, MMRN1, CLIC4, CARD19, EMP3, MTSS1, NCKAP1, LAPTM5, KIF2A, RPS2

Column: Table2.xlsx-pDC-names
Genes (907): PRELID1, SCARB2, ATP6V1G1, SNX18, ARPC3, RPS4X, RPS6, DEDD2, COX17, CYTIP, SCAF11, JPT1, GLIPR1, TPM3, EMC7, FAM107B, SNRNP25, NOP56, AFF4, TPM4, FCER1A, JCHAIN, MAD2L2, BRI3, SNRPD1, RDX, RPS3, S100A4, EZR, ZNF791, SPNS3, MZB1, PSME2, DCK, FGD2, ASIP, CIMAP1B, KIF2A, CD38, RPL19, TBCA, SLC44A2, RPS13, TPT1, IER2, ATXN10, LACTB, GORASP2, EEF1B2, ZNF800, IFI44L, COX7A2L, HLA-DQB1, ACAT2, MAPKAPK2, PHACTR1, CLIC1, GRK2, CAT, UBE2J1, ERP29, RBM25, STX11, PHF14, LYRM2, RPS14, UGCG, TET2, RPS17, MRPS16, MYDGF, CYLD, PSMB5, MORF4L1, ITCH, RPL36, UXT, FDX1, LGMN, PPP2R5C, PSMB1, TMEM109, CORO1C, RPL11, AFF1, RUBCN, JMJD1C, TRIM11, SLIRP, MAP2K3, TRABD, TPP1, CLIP1, TINF2, RPL9, STAT1, DYNC1LI1, BOD1L1, HLA-DQA1, FURIN, RELL1, SMPD3, CCDC6, COMMD7, NINJ1, SH3BGRL3, CD68, RNF130, HLA-F, AIDA, COTL1, HACD4, COX7B, CCNI, SPPL2A, DUSP4, CFAP119, PLEKHJ1, RHOH, CLIC3, PLAAT4, HSPA9, BASP1, MT-ND2, CHPF, YWHAH, ARMC5, COX8A, ANKRD10, RPLP0, TMEM170B, RPL13, MBD4, GPM6B, TMED2, HMGA1, BLOC1S1, RTCB, APP, SSH2, IRF7, PNOC, SEC14L1, HDIP1, APOL6, CD83, SNN, SRSF6, RPL35, ARID1B, RPL30, SYK, DAB2, CYP46A1, GTPBP6, GYPC, LGALS3, SETD1A, SYNGR1, RWDD1, SLC25A36, STK24, SCT, DERL3, RNASET2, GIT2, SFPQ, MPDU1, BCL11A, PARK7, FKBP5, ISCU, DBI, S100A8, TYMP, EEF1D, ADAM8, ARHGAP9, PRDX1, NFKBIA, LAP3, GTF2I, PHPT1, PGGT1B, MAP1A, SON, LAPTM4A, CD74, TRAF4, ATP5MC2, PTMA, WDFY1, RSRP1, CCDC88A, RAB8B, P2RX5, MCRIP1, ANP32A, RPL21, GPATCH11, DDX51, VASP, MT-CYB, MTURN, OCIAD2, PSMA7, RPS4Y1, DNTTIP2, MLXIP, RP9, DEGS1, TACC1, TRIM8, RCE1, ZC3H15, RFLNB, RPL27, TMIGD2, PKM, MT-ND3, MT-ATP6, MT-ND4L, PPDPF, ZNRF2, EIF4A1, RPS26, SIL1, PLEKHO1, PIK3CD, ZNF428, XBP1, UNC119, R3HDM4, SEC11C, SPCS1, MX2, SCAND1, SPINT2, XRN1, SLU7, MAP7D1, MARCHF1, WARS1, UBR2, PPP6R1, RIPK2, GAPDH, ALOX5AP, SLC20A1, TNFRSF21, ULK1, SEC61G, ANXA2, TNFAIP2, PSMB10, MBP, IRF2, MCL1, GRAMD1B, PPA1, RNF213, PRPF40A, RPA3, ADGRE5, SH3BP5, IRF2BP2, PSAP, H1-2, SERINC1, MAFF, GTF2B, SSR1, DPP9, A1BG, MIB2, PLP2, PROC, GGA2, GPR65, PACSIN1, AKAP8L, H1-3, BCL7A, NR1D2, HNRNPDL, HAX1, ARLN, TCEA1, KLHL20, TAMALIN, ATP5MJ, VOPP1, EIF4G2, DAPP1, SETD2, SCN9A, BCL2, EIF4ENIF1, MOB1A, SAP30BP, CYFIP2, BTG2, ZNF22, COG3, SEC62, TXNIP, NDUFB5, SMARCA5, CNN2, LDLRAD4, GLCE, OSBPL8, IL3RA, LYSMD2, PSMA5, NMI, SH2B3, MDFIC, ACTB, KCNK17, BLOC1S2, NAA20, CDV3, PSMB9, NADK, B4GALT1, ID2, SMG1, CHMP5, DDT, ACBD5, UQCRH, TLE5, GTF3C6, SF1, ERN1, PSMB8, SH2D3C, ING3, CMPK2, FCGRT, KLF4, TAGLN2, SPHK1, LDHB, SEC61A1, DDX5, MORF4L2, SPI1, MT2A, NDUFA13, KLHL24, SAMD9L, IFITM1, U2AF1L4, TRADD, CYBA, HCST, EIF4B, ARL4C, KIF5B, SERTAD2, TOMM20, TMEM41B, FNBP4, CLTC, BIRC2, TM9SF2, SYNGR2, GAPT, PDCD5, SF3B1, NDUFB4, PAIP2, MRPL40, ATF4, TTC3, FDPS, DCXR, PRKCB, LEPROT, PSMD7, TALDO1, TMED10, SFT2D2, EIF2AK2, PTCRA, CHCHD2, SLC15A4, FRMD4B, PNISR, HLA-DPB1, RPL5, IMPDH2, RHOC, GNAS, EID1, DUSP5, PLAUR, RCSD1, PPIF, HSP90B1, BAG1, KRT10, ABRACL, PTRHD1, SNTA1, CCNT1, N4BP1, CASP4, JAML, NT5C3A, TYROBP, ATP6AP2, HNRNPR, PCF11, CDC50A, PTPN1, NUDT1, ATOSA, MNDA, RUNX3, CCT4, RNF7, SIGIRR, SERP1, EIF5, DAZAP2, HSH2D, MDM4, FMNL1, DDX17, HERPUD1, PTPRE, LY86, PGLS, RALA, GNPTAB, UBE2D2, BCL2A1, ZNF207, FBXO34, MEF2C, EIF3L, NPC2, ADAR, NAP1L1, COIL, NCF1, DCTN3, ARMH1, SLC25A24, ARPC5L, CARD16, CDC40, P4HB, NHERF1, CNBP, TMEM219, POLB, RUNX2, CLIC2, MRPL1, ITGAE, MARCKS, PPIG, SCAMP4, FTH1, TUBB4B, IFIT3, CISD2, N4BP2L1, TMA7, PPP4R3A, ARF1, SH3KBP1, RNH1, RAP1B, USP12, TMEM14B, RPL8, RO60, ASPH, STRAP, EP300, SLC7A11, SOX4, PARP9, SIVA1, SEC61B, OLA1, GUK1, TSSC4, ARPC5, EHD4, VMP1, NECTIN1, CTSH, PELI1, IFI35, RNF166, CTSB, CDC42, MICOS10, ATP6V0E1, NPM1, DGKZ, MT-ND1, FCER1G, HSP90AB1, ANXA5, CCDC69, YBX3, CLTB, HAPLN3, GRPEL1, ATP5PD, SELENOS, VDAC3, FBRS, SOCS1, HLA-A, OSTF1, PSMA4, FAM50A, ZFP36L2, PHC3, USF2, CDC42SE1, TSC22D3, CNPY3, MAP4, ANAPC16, EIF1, DERL1, NOP10, ST6GALNAC4, CD37, BNIP2, RPL10A, HNRNPH3, HMGN2, ARID3A, EMB, CRELD2, IREB2, RPS8, RASSF5, CYTH4, SNX6, SRGN, RPS15A, SERPINF1, RPL23A, RPL37, EIF6, SCAF4, PRMT2, COX4I1, MAPKAPK3, DEF8, SUMO1, CIB2, SERPINB1, TRAM1, ADD1, JTB, NME4, BST2, CDR2, SHKBP1, TPM2, BCL2L11, ISG20, ELOB, B9D2, DPP7, VAMP5, MEX3C, POMP, ELOF1, CD63, EPSTI1, LHFPL2, BRWD1, GRN, NUCB2, RPL36AL, SPAG7, CAPG, TASP1, UPF2, PAK1, RPL4, MAP2K2, YWHAQ, ZEB2, PABPC1, CHMP4B, PANK2, IQGAP1, PARVB, ENO1, CNOT2, IDH3A, IRF2BPL, RANBP1, COX7C, SAT1, ELF2, TSPAN33, ELP5, RPN2, LCP1, TMEM59, NDUFA6, SERF2, IDO1, BCLAF1, RPL6, CHD9, SVIP, CD2AP, SEPTIN9, DHPS, CYSLTR1, IFIT2, H1-10, HBS1L, IFI6, GGNBP2, PIK3R1, IFNGR2, H2AZ2, UBE2L6, RGS10, PALD1, NRP1, SLC2A1, ATP5MG, RPL3, STX7, RNF11, TPI1, SERPINB6, LY6E, RPS28, S100A9, ZMYM2, N4BP2, PNN, RBM3, MTHFD2L, RNF125, MAP1LC3B, IRF4, DDB1, IFNAR2, CHML, JUND, LY96, PPM1K, TGFBI, CD48, COMMD3, MLF2, SNRPN, FXYD5, EGLN3, TNFSF10, CBX6, EIF4A3, RPS3A, SEC11A, HLA-E, KCTD5, PDCD4, OFD1, KLF2, RASSF2, BICD2, EEF1A1, ARHGAP27, DNAJC4, CCT5, NASP, RPL35A, S100A11, RGS2, NANS, COQ7, GLRX5, CSDE1, TUSC2, CIRSR, STK17A, PLAC8, SBDS, SETD1B, CBFA2T3, HECTD1, MRPL14, C12orf75, COBLL1, HDGF, STMN1, SNRPA, SMIM3, ETS2, CBX4, MTHFD2, SHFL, PRPF6, LILRA4, ORAI1, PARP14, ALKBH5, DAPK1, PSME1, TMSB10, BANK1, COXFA4, ISG15, EIF3J, CYB561A3, SEMA4A, PAXX, ZDHHC7, CALR, IRF1, CD69, IFITM2, ATP6V0B, SMAP2, NIBAN3, PFKFB3, VDAC1, AP3S1, EFHD2, LGALS9, RPL27A, MRPL11, VAMP8, BLNK, SUB1, RPL29, PRXL2A, LPGAT1, DYNLL1, GLRX, SRP72, DNAJC21, SP100, PTPRS, TP53I13, AREG, YPEL3, ANXA6, RPS15, ANAPC15, TAP1, PARP1, NIPBL, RBM38, PLSCR1, IKZF1, SRRM1, PMAIP1, OGT, CIB1, ETFB, GTF3A, SPATS2L, MEF2A, PRMT2IP, ARHGAP4, PLAA, RRBP1, CCDC12, KMT2E, CD40, MARCHF9, CDKN2D, PRKDC, PCIF1, EWSR1, ANXA7, COMMD6, SZRD1, BCL10, PLEKHB2, ITSN2, TUT4, BRD4, TCF4, CD4, SCAMP5, IER5, CAMLG, ACTG1, MRPS21, H4C3, FAM120AOS, PAIP1, CHMP4A, RAB31, PDE4B, CORO1A, RASD1, CANX, RPL34, PNRC1, IFITM3, BTAF1, TRAPPC10, NARS1, PPP2R1A, PPT1, PPP1R14B, HNRNPA0, CST3, ELF1, SSR4, TUBA1C, CCDC50, CD36, RAB2A, GZMB, QKI, PLGRKT, SNX3, EPHA2, RAC1, RESF1, C9orf78, SLC35A3, NDUFB6, H3-3B, CIRBP, PDIA6, FNIP2, PLD4, ASB8, MX1, EIF3H, MARCHF2, HSPA8, CD99, FNBP1, ITM2C, MEF2D, LDHA, CXXC5, HLA-DRA, SLC7A5, GLUL, UBB, VEGFB, NFE2L2, SP3, TNIP2, ZFP36L1, PIKFYVE, ZNF706, LITAF, CTDNEP1, SMIM13, SLTM, KDM5A, CEBPD, IFI16, TRIM28, ATP5F1A, EMP3, PACS1, LENG8, STOM, ERGIC3, TMSB4X, PEBP1, NDUFB3, EEF2, PNPT1, IFIH1, YWHAG, COX5A, NACA, COPZ1, FAABTP, CCDC186, ZMAT2, XAF1, ZBTB18, VAMP2, HNRNPU, CFLAR, NDUFB2, HLA-DPA1, ST13, CREB3L2, PPIB, CDC26, HLA-DQA2, RAB14, ZFP36, CDC14A, AKR1A1
